Paper: PMC6587292
Gene lists read by software from the paper's tables and supplementary files (Rummagene). Names were converted to human gene symbols, whatever the organism studied; row order is not kept.

Column: 13041_2019_479_MOESM2_ESM.xlsx-Sheet1-Table_S1_AP-MS_data_for_POLR3B_WT_and_R103H
Caption: We previously demonstrated that the POLR3A G67**2**  Table S1. AP-MS data for POLR3B WT and R103H (XLSX 22 kb)
Genes (55): AIFM1, BAG2, CAD, CCAR2, CLPX, COXFA4, DCAF8, DNAJA1, DNAJA2, DNAJA3, DNAJC7, ENSA, FLNC, GPN1, GPN3, HECTD1, HSPA8, HSPD1, KCNT1, LONP1, MRPL32, MUC19, NUP155, ODR4, POLDIP2, POLR1C, POLR1D, POLR2E, POLR2K, POLR3A, POLR3B, POLR3C, POLR3D, POLR3E, POLR3F, POLR3H, POLR3K, PRKDC, PSMD10, RCN1, RCN2, SNCA, SPRR2B, TIMM50, TRIM32, TUBA1A, TUBA1B, TUBA1C, TUBB2A, TUBB3, TUBB4A, TUBB4B, TUBB6, UBR5, VPS16
